Paper: PMC4991108
Source: Rummagene, which extracts columns of genes from supplementary tables. Genes are given as human symbols even where the study used another organism, and not in the table's order.

Column: 12874_2016_Article_207.nxml--Gene
Caption: Table **2**  SNP information and associations with Leprosy for 16 previously identified SNPs within the Seven Susceptibility GenesHLA-DR-DQRIPK2TNFSF15LRRK2CCDC122C13orf31NOD2
Genes (6): RIPK2 NOD2 LRRK2 TNFSF15 CCDC122 LACC1
